Paper: PMC5410041
Source: Rummagene, which extracts columns of genes from supplementary tables. Genes are given as human symbols even where the study used another organism, and not in the table's order.

Column: 12906_2017_1715_MOESM2_ESM.docx-0-Gene
Caption: by viscumTT, viscum or TT treatment of TC-71 cells are shown in Additional file **2**  The 40 most significantly regulated genes by viscumTT treatment (24 h) in TC-71 cells as fold-change relative to untreated control cells. (DOCX 14 kb)
Genes (34): EGR1 IFIT2 KLF6 PPP1R12A MRPS31 SLC3A2 CXCL8 H1-4 TLR7 H3C4 GPATCH4 DDIT3 PTX3 OASL GPNMB MRPL23 SERPINE1 PPP1R15A MRPL1 LIPH H4C14 RPS9 SGMS2 DND1 VGF SLC12A7 PPP4R4 CREB5 BCLAF1 JUN IER3 TNFRSF9 TNFRSF12A STAT1
